Source: Rummagene, which extracts columns of genes from supplementary tables. Genes are given as human symbols even where the study used another organism, and not in the table's order.

Genes (7): C12orf57 C2 C3 CD82 CDK5RAP1 MIEN1 SUPT20H
Column: 13072_2022_473_MOESM4_ESM.xlsx-S3M-Unnamed_6
Caption: 3: Table S2. Hi-C and Micro-C displayed similar patterns of TADs that are about **4**  Additional file 4: Table S3. Chromatin loops identified from this study. (A) summary table of loops called using Mustache (B) summary table of loops called using SIP (C) summary table of loops called using HiCCUPS (D) summary table of loops called using Chicago (E) summary table of neoloops and structural variants called using NeoLoopFinder (F) genomic coordinates of loops found from Hi-C 1 billion data (G) genomic coordinates of loops found from Micro-C 1 billion data (H) genomic coordinates of loops found from Micro-C 2 billion data (I) genomic coordinates of loops found from Micro-C 3 billion data (J) genomic coordinates of loops found from promoter capture Micro-C data (K) genomic coordinates of structural variants and neoloops found from Hi-C 1 billion data (L) genomic coordinates of structural variants and neoloops found from Micro-C 1 billion data (M) genomic coordinates of structural variants and neoloops found from Micro-C 2 billion data (N) genomic coordinates of structural variants and neoloops found from Micro-C 3 billion data

Paper: PMC9768916
